Paper: PMC4867623
Source: Rummagene, which extracts columns of genes from supplementary tables. Genes are given as human symbols even where the study used another organism, and not in the table's order.

Column: srep25892-s3.xls-Sheet1-Unnamed_1
Caption: Supplementary Table 2
Genes (292): GPA33, IGFBP1, LAMP3, USP13, UGT1A6, FRMD3, LAMA3, CDCA3, NHLRC2, BTG2, DEPDC1, UGT1A10, ANKRA2, DDIT3, DEPTOR, COTL1, BIRC3, DDC, CDRT4, SPINK5, COL21A1, SRSF1, FABP5, TRIM4, KIF23, RORA, GJA1, MGAT5, HAND1, BUB1, FGL2, CDC20, NRM, HAS3, SLC5A3, NTN4, ZNF367, WNT5A, ARFGAP3, PLK2, PLAUR, TRIM5, KIF5B, CDCA2, H4C3, ICA1, MAFF, IGFBP3, INSIG2, ARHGAP26, CENPO, SEC24A, PTBP3, TKT, MT1X, MCOLN2, KLF11, IL1R2, CA12, PEG10, LMNB1, STS, GLRX, MAP3K9, SUPT3H, DNAJB9, RHOBTB3, BIRC5, YIPF5, OSBPL3, STK17A, TMC7, CLIP2, DUSP4, LYST, TVP23B, KLHL21, DUSP1, SULT1C2, ELL2, CATSPERB, PTPRO, BCL2, P2RY1, ARL14, MALL, FOXO1, ACY1, BHLHA15, ASPM, KRT20, RGS2, TNFSF9, RAPGEF5, RPS27L, IGFL2, CLU, PAK3, CPM, SBSPON, FOXM1, TRIM36, PCSK7, GALNT5, IKBIP, PLPP5, KIF11, KRT13, CEP120, BUB1B, PRELID1, DPYD, FABP1, SEC24D, ALDH2, VEGFA, TP53INP1, DISP2, BCL6, NFKBIZ, NCAPD2, CXCL8, CD58, GDF15, ANK3, PHF1, CLTB, LARP6, LAMB3, ID2, DKC1, ERRFI1, ARL5B, CYP3A5, FNDC3B, SACK1D, ZBTB10, TAGLN2, TOX3, MCM7, CLRN3, CDKN1A, NAA38, CTSE, DHRS9, MKI67, SPRR1A, SRSF3, TPD52, ATXN7, DLGAP5, PSTPIP2, PAQR8, GDA, APOC1, RFLNA, SAMD13, ZNF165, ENY2, TRIM22, RNF19B, SESN1, RRM2, BCL11A, BRPF3, SPINK1, NUCB2, PROS1, SPATA18, SVIL, CCNE2, EREG, CD302, C17orf67, HOXA13, BRI3BP, TMPO, LAMC2, TNFSF15, GNE, PGM3, ECM1, PSRC1, CCNA2, MYLK, RARRES1, FOXL1, CSRNP2, SPINK13, CIT, CYB5B, PPM1D, NUSAP1, HMMR, TMT1A, CSGALNACT2, PLEKHH2, CLDN12, PBX1, EGFR, MBD1, EPB41L2, FBXO5, CYBA, HFE, RASL11A, CENPA, TROAP, RUMY1, ACSM3, KRT80, PTTG1, MCM2, ANXA3, CLIC3, SORBS2, HMGCS2, TMPRSS4, FOXO3, MYB, RIOK3, TFF1, MICB, WIPI1, CAT, CENPF, SPTLC2, TNFRSF10D, F3, AURKA, RUNX2, LCN2, LPAR6, POLD3, MCM3, DUSP5, HTRA1, ID1, FKBP14, HKDC1, TOP2A, POLH, MAP3K2, SH3RF2, CCDC183, SPTLC3, PHLDA1, CYP2J2, TRIM14, HMGB1, FAR1, CDX2, EIF2AK3, ZNF483, TRIM31, DNAJC10, PPP3CC, CCNB1, CCSER2, IDS, ANP32E, CKAP2L, UHRF1, CPEB2, CENPU, H2AJ, HSPA13, LYZ, MBNL2, TRAPPC6A, SPC25, RTN4IP1, ARRDC4, ATF3, AREG, FKBP5, SEC62, PRKACB, RFK, NDUFA9, RAB33B, PHLDB3, DUSP10, ID3, PLAU, ST6GALNAC1, YOD1, OSTM1, GSTA4, CCN2, PELI2, FST
